Paper: PMC12749969
Source: Rummagene, which extracts columns of genes from supplementary tables. Genes are given as human symbols even where the study used another organism, and not in the table's order.

Column: 41467_2025_66727_MOESM3_ESM.xlsx-Fugure_6-Unnamed_1; 41467_2025_66727_MOESM3_ESM.xlsx-Fugure_6-Unnamed_6
Genes (14): WNT1 DVL3 WNT2 TCF7L2 GSK3B FZD2 FZD1 WNT3 LEF1 TCF7 WNT7B CSNK1A1 FZD3 LRP5
